Paper: PMC5410061 (part 2 of 13)
Gene lists read by software from the paper's tables and supplementary files (Rummagene). Names were converted to human gene symbols, whatever the organism studied; row order is not kept.

Column: 12864_2017_3719_MOESM8_ESM.xlsx-WB_peak_related_genes-Unnamed_11
Caption: peaks representing approximately 5,500 ~ 6,000 expressed genes among the three breeds (Additional file **8**)  data 6. m6A peaks and related genes in among three breeds. (XLSX 2851 kb)
Genes (1144): PCNX3 C7orf25 FDPS PSMA7 GIGYF2 LENG9 SIN3B TNRC18 RRP7A SLC8A3 ACSF3 PHF13 PCID2 WSB2 LARP1 SIX4 KMT2D SUSD6 TMEM52 SYNRG SON NCOA6 TGFB2 ZIC4 REV1 CLIP2 PPP1R10 RSL1D1 SETD1B RIC8A TAB1 SUN2 ELOA USP36 MPHOSPH10 RING1 CIC ZFTRAF1 NID2 TLNRD1 ARHGAP23 SART3 TOMM22 AHNAK RGMA SAFB KLC2 PPP1R35 ZGPAT USP19 IL18BP GTF3C1 EIF2AK3 EIF5B DUSP29 ANKS1A FAM53B COIL ARX LRFN3 LAMTOR4 TRIM3 ZNF384 CCM2 ZDHHC5 TPM4 SLC25A25 COQ6 MYBPC2 ULK2 STAT5A WDR6 PPP4R3A CCDC124 KLHL9 LSG1 LRP10 MON2 RBM24 NALF2 NFKBIA ZNF71 HIVEP1 SNX21 SLC25A28 SERPINF1 HIVEP2 FKBP8 FANCE APLP2 CCDC88C MICAL3 AKT1S1 SLC2A12 MACF1 POLR3H TUBGCP6 FANCA PTTG1IP DHRS4 ZC3H4 ZCCHC2 TPM1 URB2 COL4A1 CLUH ACIN1 PDE4A PHF12 HDAC2 ANKRD2 BCAR1 VASN FHOD3 PLIN4 SELENOO TRIM7 RBMX2 AATF MXD4 AMOTL1 TAPBP LDHD KAT6B DAXX CYB5R3 WNK4 RRAGD FMOD CAMSAP1 HNRNPM CPSF1 RAB11FIP2 THAP9 ZNF423 TNS2 VPS9D1 MTMR4 TNIP1 ZMYM2 LUC7L ADCY9 SNRNP27 ATN1 SLC5A10 NUP153 SMARCD3 LNPEP COL6A1 RRP9 TERF2 MAPT MAP3K10 AK1 SCAP WDR33 POLR3D ART5 RBM14 CIAO3 BCCIP TMEM129 SRL BAHCC1 GIMAP1 ZBTB4 MSL2 LENG8 CCDC25 CENPV PPP5C ADGRL2 MAML1 TACC1 RILPL1 PER1 CTSZ KLHL21 ZNF662 NUCB1 KIAA0408 RNF157 BCAM CHPF NAA30 MYOZ3 APC DAB2IP SDF4 SMC1A ZNF618 ZNF518B AGAP1 ZNRF3 FHIP1B NFKBIL1 HDDC3 GTF3C4 NRDE2 PRUNE2 TNFRSF11A LANCL2 WASHC1 LAMTOR2 MVP PMVK PTGES2 TASOR2 THAP7 TRIM41 CARD19 ZNF862 ZFHX3 SIX2 WDR20 HECTD1 CDK12 AGAP3 ELANE LAD1 WAPL ZNF784 TRIP11 GARIN5A NUB1 TIMM44 SCN4A CNNM3 RAVER1 MAP4K4 PDF FN3K ACTR8 RPS6KC1 CNP POU3F1 CECR2 PPM1G NGLY1 DCTN1 ABLIM2 CSTF2T CTR9 LZTS2 KY CHD4 BRD8 CDC42BPB GMPR2 TIMM22 TMEM203 KIF13B BOD1L1 RRP1B ATXN7 NEURL1 KIF1C DHX30 ITPKC TRABD DGKZ PPP1R16A EIF3A OBSL1 ATP5ME KNOP1 DZIP1 LAPTM4B PREB INKA1 CCDC102A TRAF2 WRNIP1 HIRIP3 PRPF31 KLHDC4 ZNF652 PKDCC PEX11B PKD2 ST3GAL5 FLOT1 DICER1 CNOT12 ZBTB17 ARID4B CAMTA2 CA2 NSD1 HOMER2 ZNF319 NUDC NMRAL1 DALRD3 SETDB1 ZSCAN29 MTERF4 BSDC1 KDM2B MIA3 MPHOSPH8 PTPRG FAM217B RIPOR2 GPATCH3 RANBP2 TFPT ZNF274 RAB3GAP1 POMC GGA1 TOLLIP MBD3 RASIP1 PHLDB1 POLR2M GNB1L CCNT1 PRKCSH IKZF5 TARBP1 ZNF609 FBXL5 CDC37 C5orf15 DST PUS1 SPSB4 ERF LUC7L3 NCOA5 HPS4 PPP1R15B CCDC8 CCDC71L KDM3B FXR2 MLLT1 CAPZB MON1B JARID2 DSTYK TM9SF3 CHLSN XYLT2 ZC3H13 KANSL1 TRIM4 TNC MORC2 PDAP1 RNF6 KDM2A LMTK1 SSH1 VWF KSR1 MYLK2 NRDC CHAF1A BCL7C N4BP2L2 AGPS METRNL TNS1 NDUFA10 TCOF1 ESRRA GNG11 RBM25 GBA2 ARVCF PKMYT1 MN1 PIP4K2B CEP85 BRD3 FARSA COMMD4 KMT2B DNAJC21 RBM12B UBQLN1 WIZ TUBGCP2 MYO19 CANX TAF15 ATXN7L2 FAAP100 GPAT4 EIF2B4 PAPOLB SETBP1 NCK2 CTU1 RTF1 EGLN1 PTPN21 SLC35G1 KANK3 BCL2 CDK10 ANAPC2 ALS2 ZSWIM8 ESS2 TIMM50 CDKN1B GRB10 TGOLN2 KIF1B ANP32B USF3 MEX3D USP16 TXNDC15 SH3BP5L PHC1 ABCF2 COL3A1 PPP6R1 UCK1 WDR97 PCF11 CIZ1 ZFP30 PANK4 IRX3 PRRC2A TAF3 NTHL1 CHTOP FYCO1 NFIB GSE1 ZNF839 RTP3 B3GAT3 PPP1R9B SIPA1L2 ZNF79 LETM1 PARG AMER1 LMTK2 NCOA2 NOP53 ZC3H12C IDH3G MAN1B1 NCAPD2 PANX2 TRAK1 CEP170B CLEC3B HEG1 EML1 PPP6R2 MED13L SLC22A16 ANAPC11 EIF3J SLC25A44 CD248 FBXO38 YTHDF2 GJA5 NUFIP2 DDX23 PJA1 ZNF451 ECHDC3 BAG2 PPP1R3F WDR24 KCNA7 ZNF598 PITHD1 ANKRD11 ANKRD24 FBXO31 PRDM8 NDUFV3 KLF15 SRRT DET1 GOLGA4 PLCE1 PAN2 THTPA APOE LAMP1 ULK1 CTNND1 SLC22A23 PTMA EMILIN3 DCUN1D2 ZBTB1 LONRF3 PPP1R12B ZNF212 DHX9 TACC2 RAB11FIP3 PRCC SLC38A10 HS6ST1 PLEKHM1 KAT6A RGS12 MYH9 FJX1 SYNC MIB2 ARHGEF12 CIITA SASH1 JCAD SDC4 ISG20L2 PABIR1 NSUN2 CSGALNACT1 CEP85L HSD17B10 LAMB1 SPARC FBXL19 RBM20 ZNF532 SYNM KDM5C HSPA5 HUWE1 FAM50A SAMD11 LRRC14 POLR3E PECAM1 ANKHD1 NFATC1 IRF3 TP53BP2 NBR1 DCTPP1 LMF2 ZBTB43 FBXL6 DNAJC11 IGSF9B USP54 KIF7 MSTN HR NRIP1 RALBP1 ICOSLG TPPP3 ENAH NMRK2 MEX3C RALY OLFML2B IRAK1 ZNF34 FBRSL1 GOLIM4 CHMP1A TRAP1 EIF4ENIF1 HOMEZ ZNF622 BAZ1B LYSMD1 MYH7B BTBD7 FBXW5 DCAF1 SAC3D1 RHOQ BRD4 RASGRP3 ZFHX4 ZNF503 SPATA2L DENND4B TUT4 UROD LACTB USP32 FBXL3 MFAP3 TCAF1 METTL13 MSN GPC1 C2CD2 HNRNPA3 PRR22 FAM193B LRRC41 KIAA1671 MYPOP SAMD8 XPC TJP2 ALPK2 MTMR3 RGS3 CNKSR1 TTI1 NUDCD3 CRTC3 CREBRF NSD2 ARHGAP21 COG8 COL6A2 PURG TDRD7 AMBRA1 DCTN4 SETD2 ANKRD42 MDC1 LARP4B PACSIN2 LMNB2 LAMC1 NAGPA TFEB DNMBP SUMO3 IQCJ-SCHIP1 RNPEPL1 IFIT1 DVL1 CSRP1 ZNF202 DOT1L JADE1 CALCOCO1 RBM17 TFIP11 ADNP2 YWHAQ PIAS4 MAP1S RELA ENDOD1 NR2F6 RB1CC1 HMOX2 USP43 KLHL30 FUS PDP2 CCDC9 TRIM8 MYLIP MON1A ZMYND8 OLFML3 TTF1 RABL6 TSPOAP1 UBE2O RPAP1 ACHE CRAMP1 UBTD1 HYPK MSL1 EIF4G3 RIC8B NPEPL1 ATG16L1 SART1 RUFY1 MTCL2 BCL9 SPSB3 CHD9 ATP9A DENND2B PPP2R5A RADIL ATXN1 NAP1L2 KCNJ4 COX19 ELK1 LAS1L KLB SUPT5H THSD1 ADGRF5 TNK2 PDE4C EXTL3 REXO4 TSC2 SETD1A SLC29A1 PRRC2C TUT7 PICK1 TBKBP1 AR RBM48 TBL3 AFTPH HCFC1 E2F4 ZBTB34 ZNF48 CHST3 KCNN3 GTF2F1 BLTP3A FLOT2 ADIPOR1 TEFM SYDE2 PER3 ZNF281 REX1BD PUSL1 TP53RK ZC3H6 COL6A3 CEBPB POMGNT2 ZNF710 KDM4B RAPGEF2 AKAP8L CDH15 CBFA2T3 NPTN WDR55 TUBB2B DIAPH1 MRI1 NOP14 ANKRD35 TPD52 ARHGEF10L ZSCAN2 DNAJB6 MAP2K7 NOTCH4 EMILIN2 NFE2L3 ZXDC MRPS9 FEM1C GRIN3B NARF ZNF282 TBC1D16 EN1 RERG KDM8 EBNA1BP2 ZFY ZNF629 UBFD1 JMJD6 SIK3 STX10 SWAP70 PKD1 CDK16 AXIN1 ANKLE2 USP10 CCDC127 RANBP6 RAPH1 DIS3L RFFL HSDL1 PPARGC1A GYS1 SMAP1 OGA DHX16 DCHS1 PCYOX1 NCOA3 MYBBP1A LRP3 TMCC2 C2CD3 ZNF398 PLEKHM2 SETD3 MYH11 GARRE1 PNN MAPK8IP3 FBL PATZ1 RAPGEF1 HDAC5 ZIC1 FBXW4 PEF1 PRXL2B HYOU1 FILIP1 SLX9 RWDD3 MMP15 CARNS1 ARL2BP SUGP2 NTMT2 SMTN DDX17 NXF1 ZNF316 CALD1 RREB1 DDRGK1 GGTA1 PEX6 TRIM55 MADD POLG NTMT1 UQCRC1 DMPK ZNF655 ARHGAP31 NOCT NCAPH2 TRPC4AP SLC4A1AP CREBBP RCSD1 SLC60A2 ZNF646 PARP10 PODXL2 PITRM1 STIM1 POLR1B CLN5 LEO1 ZNF318 MTCL1 RRBP1 GEMIN5 BCL9L ZNF263 CIAO1 POLR1A USP34 RBM33 PPRC1 CACTIN TRAPPC12 TRIB1 STON2 KMT2E SMG5 KIAA2013 KLF6 EIF4G1 GZF1 SAFB2 DNAAF2 PSMC3 PGBD1 ITSN2 RPRD2 PPIP5K1 AIMP2 UBN2 AKAP12 ZNF445 ADPRHL1 RRP12 KLF7 ARID5B ENTR1 CLU NT5C1A IGHMBP2 CHD7 PCDH1 KHNYN ARHGEF40 ANKRD10 SYT3 VWA1 RFX5 SLC16A5 ING2 BCAR3 APP AOC3 ECSIT MYO10 ZBTB22 BCL2L2 SIRT3 ASB1 DNPEP SPRED2 SOCS5 ERC1 RFXAP AFF4 NCKAP5L MGAT2 HOMER3 EHMT2 NDUFB2 MYO1C ZBTB12 SEMA4D CFL1 PEX13 RBM6 DDX59 FKBP5 REPIN1 ZNF7 ACOT6 DENND5A CAMLG NHERF2 ST6GALNAC2 KIAA1217 TRAPPC9 WARS1 CORO6 RUSC1 FLAD1 HOXD8 TSHZ1 HAGHL RIOK2 RRAD BCAP31 TSEN34 DHX32 SMPDL3B DAB2 FAM193A TAF6L ERCC6 UBA3 EMILIN1 SURF4 ARFGEF2 ZNF787 HECA ZFP62 CAMSAP2 ZNF777 TOE1 COG1 CCDC137 CLK3 IGSF3 TAOK2 AKAP8 CACFD1 TTBK2 FLYWCH1 G6PD SBF1 ARID1A ASXL1 GNPAT EIF2AK1 CHD8 UPF3B ACBD3 CANT1 ADSS1 SYNPO2L DUSP23 BOP1 PPP1R12C MRTFA PLEKHG3 ZNF292 KIAA0232 ADPRS PRMT9 DDX54 POGK CCAR2 DDX46 SGMS1 TBX2 JPH1 MED13 WIPI2 TPR AFDN TRIM21 PALM NEK9 STK25 EP300 PPARGC1B RBM15 GRHPR MTRR SF3B2 TPM2 VPS18 NR2F2 DSP STAT2 CPT2 TAF1C SPR PKN2 MRGBP ZCCHC14 NISCH ZBTB39 CARD10 KLHL24 LEMD3 MPND CHMP6 RYR1 SH2D3C FLNC SMTNL2 IQSEC1 SUOX TUBB4B POFUT4 ZNF697 NUMA1 DDX28 BDP1 TAF5L PHRF1 BTF3 CCDC89 PCNX1 PPP2R1A ZNF687 PEG3 NSUN4 QRICH1 VAMP8 TSLIG3C CEP68 PFN2 SDE2 ERCC4 GCC1 SNRNP70 KLHL20 EFNB2 BLTP2 PTGFRN STARD7 LAMB2 VPS51 DEAF1 MBD2 ASXL2 MIDN IKBKG HTRA1 KIF5B EHBP1L1 CST6 ANKRD50 THRA ZFYVE9 HINFP SCARF2 NUP98 ESF1 PCGF2 ACTN4 LMNA MTRFR MTHFSD PIK3C2B LMCD1 ASB10 ZSCAN20 HNRNPA0 CNST C19orf47 HSP90B1 C1QTNF7 RBM42 AKT2 CDK13 CASC3 NFKBIB C8orf33 HOXD9 SCAF1 LONRF1 EWSR1 RBM15B MAP4 SH3BP5 DTNBP1 NCK1 PPL EEF2K ZFP28 MYO18B OBSCN SVIL HECTD3 SCARA5 PPP2R5B SPTB CTTNBP2NL CCDC9B ZNF628 PIM3 SACK1G SYT12 HSPA13 SPOUT1 ZNF516 GLG1 ANGPTL2 ALKBH5 ETFB UBOX5 ZNF133 HSPBAP1

Column: 12864_2017_3719_MOESM8_ESM.xlsx-WB_peak_related_genes-Unnamed_12
Caption: peaks representing approximately 5,500 ~ 6,000 expressed genes among the three breeds (Additional file **8**)  data 6. m6A peaks and related genes in among three breeds. (XLSX 2851 kb)
Genes (1060): CCNG2 SSU72 RPS6KB1 ANKRA2 SLC25A20 KIFAP3 BRWD3 FOXO3 NDUFB6 BAHD1 GLUD1 ARPC5 EHBP1L1 ARMCX3 C1QA TEAD4 TMEM140 NFKBIB RBM24 TSN CHD4 TSLIG3C UCK1 UBXN1 CA2 RNASEH2A CLK2 PRSS23 C11orf68 WSB2 UQCC3 ELP4 MDM2 DNAJB2 MID1IP1 LGR4 SRRM2 CNRIP1 SH3BP5L GYS1 FBXW4 RNF7 HMCES FOXO1 PCBP4 SIX4 DCUN1D2 ANTKMT CDC42EP4 SERTAD1 JAGN1 SEC63 RIC8A TENT5C ADI1 CLU GLUL PLCD4 ST6GALNAC6 NPTN CD164 MYBPH OAZ2 ECHS1 APBA3 CLN8 RAB5C SCN4B PPP2R5A RERG TBCD CD83 GPC3 GNPTG DMPK PODXL OSR2 CA3 FBXO32 FBXO30 HMGN4 SPAST OXSM RUSC2 CALM1 TSLIG3A PSME3 PDLIM3 KLHL21 GORASP2 ZBTB10 TAF11 PKDCC OGDH NUDT4 PQBP1 SLC44A1 YWHAH ATF3 PSMD7 KCNN3 UPF2 BNIP3 SMARCB1 COX5B GON7 CBX1 ARMCX6 PPP1R10 ASB1 MRPL40 API5 DPY30 PPP1R14B TRMT6 AIFM1 ZNF768 COPS9 BDNF ENG NUDCD2 PFKFB3 RAD23B GNB1L PEDS1 ARMH3 SOD2 TAMALIN RPP38 HSPA2 ANKRD13C RNF185 ACSF3 RBM42 ZNF202 RPN1 HSPH1 TOMM22 ZC3H14 EHD2 TRAM1 NEURL2 CTSL TRIM44 MRFAP1 AK1 NTHL1 CAPNS1 MAP3K3 CRAT HMGN2 POLR3D RETSAT JMJD6 GOLGA4 UBAP1 METTL21A YWHAQ UBE2A RBM38 IRF2BP1 CDK2AP2 MAPRE3 ALKBH7 CHORDC1 NR1H2 CYCS UBE3A MAPKAPK5 C1orf21 FAM47E-STBD1 PNO1 KIFBP UBTD1 TNNT1 SLC43A2 C19orf53 LMTK2 QRICH1 ABCF3 AGFG2 PHF20L1 TP53INP2 TDP2 EXOSC7 CDC26 XPOT KLHDC2 PIGQ NADK2 AIDA RPRD1A PARP1 FASTK NDUFA10 STX16 ACBD6 IDH3B PRPF19 RAB24 COX6A2 SRP68 PPP6R1 SUDS3 INO80C GYPC YKT6 FBXO9 KIAA2013 RSPRY1 CPOX ANGPTL1 HECTD3 ZFP36L2 PIP5K1A RNF128 GTF2E2 KAT8 ACY1 ATG12 LZTS2 PRKACA PPP1R14C TRPT1 HOXD1 COA6 ACTN4 THOP1 UBE2J2 ENTREP3 SOD3 PPP4R3A EIF2B2 ZNF75D SNRPD3 CST3 NFATC1 RAP2C NR2F2 CLTB IVD ZNF622 MAF1 ZNF239 ZNF706 STIM1 MPHOSPH8 MAP1LC3B ILF3 BCAS2 FBXO11 SLC60A2 KIAA0513 SDCBP2 IGFBP6 BHLHE40 AIP RHOB ATXN7L3B KLF9 PARK7 WNK1 PHOSPHO2 FUNDC1 PLIN4 RNF4 WSB1 TRMT2A ZFAND2B SEMA6C PPP1R16A FBXL4 PM20D2 DHRS4 C9orf78 GADD45GIP1 KCNN1 GATAD2B NMT1 NUCB1 IMP3 ZBTB48 PLA2G12A PARP3 DDX51 INPPL1 BTG2 MAP3K10 STRBP TIMM8A SYAP1 ZNF710 HOXD9 RETREG2 DHX36 UCP3 TMOD4 MRPL9 GLRX5 FAM3C JUNB PANK4 PABPN1 B3GAT3 UBE2H CREB3 FH CEBPD IKBKG GNAS FAM167B ZBTB44 NUS1 MIEN1 MACROD1 KBTBD4 PPP1R9B SERTAD3 CRKL FBN1 PLCD1 EGFL7 CLPX GPX4 FASN SRSF11 DBI MPLKIP MKRN1 XK HK2 TXNDC15 G0S2 ACVR2A WDR47 SLC35F5 MRPS7 ANXA11 LIFR CDK4 HBEGF PRMT1 SLC29A1 PHB2 BAG1 MSL1 EGR1 DDT TNRC18 YWHAG HRC SMYD2 ARL2BP DENND2B PREB RABEP1 RAB21 AGPAT1 RRAS PCCB BIN1 SLAIN2 GCLM CD248 TGFBR2 WIPI2 RHOBTB3 MYOD1 ABHD17B PPP1R3F BMPR2 PKN2 WDR33 SMTNL2 PDAP1 ST3GAL2 DECR2 DLG1 POPDC2 PLEKHH3 P2RY1 SPCS2 GFOD1 CACNG6 AAR2 MIB2 RYR1 TSG101 MCRIP2 SAFB2 MDH2 TUSC2 FLOT1 UBE2K BET1 CSNK1E BRD2 CCDC102A LAMTOR2 CSRP1 ABL2 LMNA ABHD17A SAMD4A TPPP3 PSMC3 ITGB1BP1 DNAJA3 MOCS3 C1orf74 EDEM3 SHISA2 NRBP1 NCBP2 MRPL15 LRIG1 FSAF1 MARCKS CHMP1A TPRG1L POPDC3 EEF2K LETM1 AASDH CCNDBP1 TPM1 C1orf35 TMEM243 GPS2 DEPTOR CCDC142 ACTR2 SNF8 PFKFB1 ARF1 HP1BP3 KY WDR26 HNRNPU CDC37L1 DCPS ETFDH MPZL1 PAPOLA SNRNP35 CDS2 PDHA1 RBBP7 POLR3K SLC35A4 ANKRD9 ARL6IP4 SNX27 UBA1 HLCS APLP2 RTF2 OSTF1 LNX2 TOPORS FXR2 CEBPG RPL31 HNRNPH3 BCAT2 SH3BP5 PHF23 SMARCD1 CLIC4 CCDC61 RNF144B TMEM47 SUPT5H PUM1 FAM3A SLCO3A1 KLC2 HSD17B8 RANGRF SLC16A5 SPCS1 ENHO WHAMM TBC1D10B TEX2 BOLA1 FAM43A TMEM115 CTSC PRXL2A POP7 TBC1D16 MRPL55 DNAJB9 CLTC AP5M1 GHITM DGAT1 AFF4 RILPL2 UBALD2 ATP6V0D1 PTGFRN STAT3 OSBPL11 PLPP1 BCL9L CYSTM1 IRGQ SNTA1 SNX21 FLNC SCAMP3 G3BP2 MRPL43 YTHDF2 PKM NUP153 PPP2R5B EFCAB14 SLC41A1 MON1A BCKDK MEX3D YWHAB NELFB SLC25A28 ITM2B MMP11 HSP90B1 ARL1 RPP25L FKBP4 NFAT5 CREG1 URI1 TSR2 AZI2 THBD NAA30 EMC10 ATOH8 DESI2 RITA1 ANKHD1 TSPAN4 BCL7C SUMO3 NTF4 CAMK2D TGFBRAP1 MLEC GMPR2 GSTO1 ELOB PPP1R12C CCDC6 PRKRA SNRK MTDH MAP2K7 ACADS EMC4 NQO1 TSHZ2 PTPA ROCK1 ATP5IF1 HPS4 UTP3 CASZ1 EMC8 CLEC14A FARSA RILP CTR9 EIF4EBP2 UAP1 OPTN RDH14 SEL1L SH2B2 PPP1R15A PSMG1 CSNK1A1 ESRRA SRSF9 LAPTM4B SOCS7 TMEM59 PTCH1 RAB28 GASK1B CLIC5 AKIRIN1 MRPL3 MAGEH1 MCCC1 ZBTB47 HECTD1 FBXO31 NDUFS6 SMAD4 ACADL NUDC PHLDA3 DHPS VPS72 GPANK1 GSTK1 RGCC DNAJB11 HOMER2 SGCA MPND SLC25A4 TST KHK DAZAP1 CDC42EP2 COA3 BECN1 ARK2N TPST2 CCDC47 SH2B1 SAT2 TRAPPC5 AKT2 LRRC24 RNF5 HS6ST1 HCFC2 CALU HINT3 FBH1 CLPTM1 ANGPTL2 AMOT CIRBP ATP1B4 LIG3 RFXAP ATP6V1F CRLS1 ZKSCAN5 CIB1 RAB9A TSC22D2 COG1 DHX32 TFIP11 HSF4 ALDH6A1 EMILIN1 CAT ZFAND5 MED9 DARS1 FN3K CSGALNACT1 PTGES3 USP28 GRK3 MYLIP FKBP5 CANX MACROH2A1 SLC38A3 PRMT5 SPAG9 SMAD7 SFT2D1 AP2M1 NR3C1 PXDC1 PGF PAFAH1B1 MAP2K2 SART1 CCDC80 SOCS2 PEX19 FHL3 NFKBIA GRWD1 TERF2IP STARD10 SRSF6 DEDD2 ETFB SMAP2 SNAP29 TM6SF1 SF3A3 FAM174A COPS8 SSR1 S100A16 ANKRD11 RRAGC SPAG7 CXCL12 CD63 DEK USP21 RNASEH2C POLK MAPKAPK2 TNNC2 NAA50 MEMO1 BRIX1 SDF4 MTX2 CXXC5 SAP18 FBRSL1 PRPF31 CST6 PPP1CA NRDC TTC9 GGNBP2 EIF3J VKORC1L1 TNIP1 KMT2A RNASE4 NUAK1 NOSIP TBC1D4 ARPP19 BMP6 TYK2 IRX3 MAPK8IP3 MDK SLC2A4 AHNAK EPM2A CNOT7 CTNNB1 HTATIP2 E2F6 CPEB3 RAB22A PRADC1 NOL3 SMG5 SYNM MUL1 TNIP2 RAB1B PTPN1 TCP1 MINDY1 EIF4G1 ACSL1 CARNMT1 TSPYL2 POLR2F PFDN4 HCFC1 DYNLRB1 ZNF697 ZRANB1 PRDX4 FSCN2 AKIRIN2 ZNF672 POLDIP2 KLF6 BRMS1L PNPLA2 DYNLL2 DNAJC14 PCF11 NUDCD3 DLAT PSPC1 MRPS34 METAP2 DCAF10 NPEPL1 SLC16A3 ETF1 VAMP8 HSPB3 CACTIN CHD8 NIM1K ZNF839 NR2F6 TINF2 MRPS24 RXRG ABHD13 ALDH3A2 TPM2 PKD1 VWA1 KDM5C PAIP2B PPP1R12B ELL2 RALBP1 SAE1 BPNT2 WDR13 NEK9 TINAGL1 PRDX5 SCARB2 USP2 RING1 CDKN1B GPT USP5 DR1 LRRC8A ZNF524 DCUN1D5 ARAP3 FDX2 SMPDL3B EDF1 PPT2 SPNS1 ZFPL1 CACYBP ARCN1 MTCH1 DTNBP1 UQCRQ RARRES2 ATG9A NDUFAF1 DUSP1 MRPL36 RAB35 ANAPC11 GET1 MYOC FAM32A PTPMT1 HSF2BP ABI1 MAPDA SUGT1 PCYOX1 BBLN COL6A1 GPAT4 SPTB EIF1AX PENK RALY CFD STK25 SLK EIPR1 NANOS1 CHCHD1 HSF1 IKBIP GCLC ATN1 CCDC124 GNG10 ISG15 GAMT RNF14 RNPS1 NARS1 STX4 TRIM39 SMAD2 ATF5 SART3 AHCYL2 NIPAL2 PAIP2 PGRMC2 MGAT1 DPM3 LAMC1 USP38 ZNF316 ADD1 TRIR SFSWAP KLF13 RCC1L CBR4 AP1B1 NDUFB8 DBNDD2 AKIP1 LAMP1 XIRP1 HIVEP2 FEZ2 EMC9 PDCL3 TPM3 TFPT EBAG9 SETD3 RHOQ MGAT2 VIM ST6GALNAC2 CNTFR LRCH4 FXN JPH1 CDC37 DIAPH1 PIN4 ZNF609 PPP1R3B MYO18A EPB41 SGMS1 ATRN MAP3K14 ANO5 SRPK3 PFN1 BIRC2 CDK9 BACE1 FOXN3 TMEM214 SMIM12 ATP5MC3 RCN2 EFNB2 HYAL2 AGPAT5 PEBP4 USF1 CCNYL1 ECHDC3 B3GALT4 GADD45G SLC9D1 MAPK14 SPR IGFBP7 SMPD1 CAAP1 TMEM204 CAPN1 PRKAR2A MLF2 IRAK1 CROT SWSAP1 IL6ST ZNHIT6 HSD17B10 FOXO4 SCO2 CDKN2D ARPP21 TRIM26 NEK7 WAC RANBP1 ADNP CHST7 TRMT112 SMAD6 HECA PIGY ARAF DOHH LMAN2 UQCC4 MAN1A1 DCAF7 COX17 MORF4L1 ZNF830 DNAJB1 EMC6 STRIP2 RWDD4 ANKH LACTB INSYN1 CDK13 MYBBP1A ATG3 TBC1D14 HNRNPAB GNG11 AEN PPP6R2 CDC42EP1 TXNDC17 TUBB4B PCED1A CMAS PDCD5 FKBP8 CC2D1A PAGR1 TNKS2 BRD10 RTN3 ANGEL1 DUSP10 ECSIT GOLIM4 LRRC20 MRPL17 TTC4 GPN2 TIMM13 UPRT POLR1D SCAF4 ATG4D NEXN BRMS1 VEGFA AKT1S1 SDHB MAN2A2 CLEC3B FUS SCN1B CSK ANKRD40 VLDLR LYSMD1 PET100 RAB11A EGLN2 FIBP GRB2 JAG2 WEE1 RAB14 TRIM8 H3-3B TERF1 DNAJA2 PSMD2 NDUFC1 RAB10 SNAPIN GABARAPL2 SMARCD2 APP NDUFA8 DHRS11

Column: 12864_2017_3719_MOESM8_ESM.xlsx-WB_peak_related_genes-Unnamed_13
Caption: peaks representing approximately 5,500 ~ 6,000 expressed genes among the three breeds (Additional file **8**)  data 6. m6A peaks and related genes in among three breeds. (XLSX 2851 kb)
Genes (1338): CSRP1 PDE7A CRAMP1 PPP6R2 LYPLA2 HSPA5 KCNQ5 PRKRIP1 H1-3 TRNP1 LIMK2 PPP4R3A FUNDC2 NCLN USP24 KLF6 IRAK1 GCHFR SPRING1 NEO1 RPL13 MCL1 SUSD6 TRAPPC12 RAMP1 IGFBP5 SEMA3F IMP3 RGS2 MTOR CD14 HDAC4 DDX31 NFIL3 RBM25 PTGIS PPP1R3G SMC1A SELENOO GRPEL1 CEP19 RXRB PPFIBP1 PDE7B DAZAP1 AP5Z1 AFG3L2 TIMM44 RPS6KB2 PCYT1A WDR82 CST6 HTRA3 MAP3K14 GUCD1 ADPRS LAMTOR2 LETM1 XIRP1 TAL1 RANGAP1 EPS15L1 UCP3 KCTD10 PPCDC TMEM115 HCFC1 SERPINE1 SLC25A20 ARHGAP25 PCED1A JAG1 GPER1 FOXN3 TP53RK POLR1G ETS2 HP DERL1 CYP1A1 MBTPS1 CHD8 RIC8A ANGPTL2 ARID1A DPP7 TRIM24 UBIAD1 ABHD12 ATRN TPRA1 CNOT8 MYH11 FAM78A LDLRAP1 XPC GALNT1 SCAF1 EML1 PSMD4 PPARD PRRG1 RRN3 CHST7 ZNF667 MIER2 CDADC1 RETREG3 ZDHHC8 COA3 CAMSAP2 CABLES2 GRPEL2 SACK1G LTBP3 GLIS2 SPTB RBM17 EIPR1 CHMP6 BRD4 RNF121 PMM1 LAMP1 ASPA HDDC3 CTCF CEBPG SGCA MAMSTR WRNIP1 SLC5A6 CCM2 NTMT2 ADPRHL1 ECI2 CDC25B ANKRD11 NR1H2 GPANK1 BBLN SAT2 TGFB3 KCNT1 CDC42EP4 APPL2 GAB2 SLC35E1 CNOT11 PODN YAP1 VEGFB TTL FOSL1 GGA3 PBXIP1 TFE3 HGSNAT TOMM40 TLK2 RNF167 RAB20 RASA3 CAPN15 CAVIN3 ASB6 UBE2J2 NEURL2 SLC68A1 CLK3 KLHL18 SLC16A5 PAGR1 COMMD9 BOLA1 PRDM4 MLST8 THOP1 DDX19A HSF4 MTSS1 SAC3D1 USP12 TMED4 SRSF4 TRABD ARID5B CNOT3 FBXW7 CLEC3B RAB11B TMUB1 DGCR2 ZFAND2B ICMT MIF4GD SIDT2 VPS37C ZFTRAF1 ACP2 P2RY1 CHCHD5 ATG4D UQCC4 ELOA DPM2 TPCN2 E2F6 DNAJC3 PMVK PPAN PGGT1B HSDL1 APOA1 ALDH5A1 OXTR CFD LMAN2 TNFAIP1 BNIP3 TMEM42 NOC3L SENP2 C1R TMEM134 SLC2A8 SSH3 KLHL30 CYBC1 TMEM63A KLHL22 SUPT7L DRC4 BTBD2 COL5A1 GPKOW PIAS4 SLC25A36 ITPKC DGKZ FBXO21 PLEKHM1 AHNAK G0S2 VPS51 HPS4 ERCC4 TRRAP USP36 CD248 MIGA2 RPS19BP1 SLC29A1 NR2F6 FN3KRP MGRN1 PPP2R5D FAM50A FBLN5 TYW2 RCAN1 KCNH2 HIP1 MAP4K2 ZDHHC14 RBM19 DYNC2I2 MTRFR LRRC41 MIB2 CUTC TECPR2 PAQR3 GGTA1 ACVR1B FRMD6 ID1 HDGF JOSD2 RAPGEF1 CHKB POLR3A CDK9 KAT7 LRRC32 BACE1 TNRC18 KLF16 ARRDC2 NECAP2 POMGNT1 POLR3F MON1A TCTN1 MED27 CTIF NTMT1 EHD4 EIF4ENIF1 SMTNL2 SAP30BP CCDC69 ZXDC PIP4K2A FOXO4 MXRA8 C19orf47 GCK NAXD MTMR1 GRAMD1A SH3GLB2 ANAPC7 ZNF71 GTF3C5 MRPS26 HIRIP3 CHMP1A BNIP1 CSK RRAS C1QTNF2 TUFM ISG15 RNF217 CCNY TYSND1 IAH1 PHF13 RAB11FIP3 KHDC4 PPP1R10 FAM167B LMF1 ATXN7L3 OSR2 TAX1BP3 PABPN1 SLC2A4 TBC1D10B PPARA C1orf174 OGFOD1 GNB1L IKBKG YIPF3 POLR1A ZNF524 CLU DBNL GALNT2 SOCS7 TFIP11 EMC6 HDIP1 GAB1 KLF9 HOMER3 AQP3 NELFA LZTR1 PLAAT3 TMEM140 CD34 CNKSR1 TNFRSF1B RTF2 MRPL28 REEP1 SLC49A3 KIAA2013 UBQLN4 AAR2 FN3K TMEM259 COG8 FNDC5 ICOSLG PDE4D HCFC1R1 KDM4B ITGB1BP1 PPP2R5B NT5M RTCB ZEB1 STX5 SNUPN TAF11 GATA2 PDE4B ATF5 CTBP2 CREB1 COPS8 SLX9 CDK10 HYAL2 RALB PLEKHJ1 C19orf53 TXN2 RCC1 MTHFR METAP1D VWA1 ERG OLFM1 COPS3 TRIM55 SAP130 TSR3 YPEL3 TOR1A TXNDC15 HTRA1 CCND3 CALR MRPS5 COG4 USF1 MRM1 NUDT2 TBC1D1 ZBTB12 NAPA AREL1 FUS HOMER2 RNF144B PQBP1 DTNBP1 TMEM141 SMO DDR1 PLK2 THY1 TSPAN17 MAP4K4 HMGN4 TBC1D17 CDK16 UBE3B HRH1 CCN1 ARHGAP35 CCDC102A MECP2 ZNF213 APBB2 FOXO3 MRPL46 UBE2Z HEYL ZDHHC1 NOL9 WDR45B PRICKLE3 MFN2 HSF1 GPT ATXN7 CDAN1 ASRGL1 TBCD CNPY3 WDR91 IQCC FBXL19 UROD GADD45G CD33 ATP2B3 DPM3 TLE4 KIRREL1 CCDC6 UBTD1 ATG13 RRP15 MRC2 ST3GAL1 STX17 SDHAF3 POP7 MCFD2 TAF15 RHOB THAP3 RBM38 WBP1L SSU72 NPEPL1 SPPL3 EIF2AK1 ELP6 ADGRA2 TNK2 SRF POLR3K NPR1 MAPK12 CBFA2T2 MAPKAPK3 STN1 FXN GLRX5 CLCN2 EXTL3 TTLL1 PRADC1 C11orf68 RCSD1 ZDHHC5 BCL2L13 PAF1 EXT2 ACIN1 GALNT16 HOXD9 DDRGK1 EXOC4 MRPL21 BHLHE40 PPP6R3 RIPK1 MTSS2 NUAK1 TBCB RHOT2 BLOC1S2 ERP29 TMEM129 PTH1R UBALD1 COPS9 RALBP1 KLF7 CNN1 TNS2 RCC1L LGI4 GALNT11 EMC10 GMPR2 MID1IP1 SLC25A19 MKNK1 VPS9D1 TP53BP2 ACAA1 PLXND1 MFSD11 NSUN5 ASB2 KSR1 ZNF526 ABHD17A SCAF8 MRPS24 SLC16A1 REXO4 TRADD EXOC7 BTBD9 MBD1 STIM1 AXIN1 PSME3 ZBTB16 CLIC5 MICOS13 P3H3 WDTC1 EMILIN1 MPG P3H1 PLOD1 SLC7A2 SWSAP1 MPHOSPH8 POLR1E SAP18 ALKBH3 TIMM22 SGTA SLC13A1 SYNE2 COQ8A CDC42EP2 VHL MBD3 PLPBP AEBP1 MAGIX BAZ1B SUPT4H1 STK25 CYB5B HES1 CEP164 STX6 VEGFA ACVR2B SHISA2 RAB22A TACC2 RHOBTB2 ATP2A3 LIMK1 SDF2 TFB1M TMEM53 NTF4 ENTREP1 DHCR24 MAF1 FBXO32 PMF1 NIT1 GSTK1 TNIP2 TMEM223 CARNS1 ST6GALNAC2 MRPS27 ATP6V0E1 TMA16 HK2 ZNF395 WTAP CUL1 TAPBPL LRRC8B TPST2 TMEM204 TRAPPC5 EPM2A ANKRD16 ZNF18 LRRC8A MACROD1 RNPEPL1 SLC66A1 MECR ABI3 SWI5 ITGA5 PLAT MAPT TXNL4A PRPF19 HARS1 ANKRD28 OSBP LRFN3 AKIP1 LSM7 MRPL16 NDUFA10 FBXW4 AKT3 GNA12 CHST10 PPP1R16A SYT12 FAM20B NOB1 NTHL1 LENG8 TSC22D1 NHERF2 ZFP64 NRP1 MRPL14 RHBDD3 RBM4B MESD IRGQ RPP40 SLC60A1 TGM2 APH1A SLC15A3 RGL2 S100B DOHH NEK9 ACTR2 TSEN34 TTC9 ZNF692 RRP7A LRRC20 PRKCE RMND5A HINT2 DELE1 BRD2 WDR47 TEAD3 TPPP3 ELMO2 JAGN1 FZD4 PI4K2A EPS8L1 ERBB2 TMEM185A TBC1D25 USP5 DHX8 ANKRD39 ASB13 PPP1R9B GPC1 ECHDC2 UQCC1 CSE1L ABLIM1 GTF3C1 GSTZ1 MGMT PICK1 UQCC3 TMEM168 ARAP1 INSIG1 MMAB FAM131B DEPTOR CC2D1A SLC25A28 F11R RHBDF2 MRPL9 NR2F1 UBALD2 B4GAT1 PCNX3 DOK1 STK35 ERMARD RBBP9 NOP2 ITPK1 POLR2E PNPLA2 MRTO4 SOCS2 EFTUD2 GGT5 SEMA3B THBS1 NARF CRAT CASP2 RAE1 SLC25A38 SMUG1 EXOC2 RRP8 AP2A1 STARD3 SRP72 ATP9A DESI2 ZFYVE26 MED16 ETFB WFIKKN2 NOP14 VPS11 MRPL40 TAF10 CTNNA1 ANKRD27 VGLL3 MOCS1 KDM1A EIF4EBP1 NUP98 IGFN1 SRP68 PAK1IP1 ARHGEF15 C1orf115 NUBP2 OTULIN TSPAN31 BTRC PNKP ARVCF NELFB IL4R MCAT MAVS VPS53 TRAPPC2L POP4 CCN2 AFDN CDIP1 PTPN1 ROBO4 SYVN1 SPRY1 FDX2 SGK1 PHLDA3 RCC2 GPATCH3 ILF2 PIK3C2B EGLN3 SPOP ERAL1 GOSR1 UNC45A TAF8 EGFL7 LDB1 B4GALT5 RPL13A TMEM9B NAT10 ABRA TRIM27 ZFP2 JUNB GDF9 ROGDI ARHGAP44 GATAD2A C1orf74 TMEM160 BCAM PODXL SMPD4 LMO4 PSMD13 LTBR TUBG2 ARX SIN3A BAP1 SYNJ2BP TENT5B ADM FAM174C CCDC71 GABARAPL1 SLC25A43 GIGYF2 ARL2BP SMYD5 LRP3 MRPS11 MMP15 RAB24 PRPF31 MEDAG LDOC1 YWHAG AARS2 THTPA RAD9A PAQR6 C1orf50 PEX2 LAMTOR1 PIGQ NAA40 TARS2 WDR45 FOXO1 ICAM1 NUDT14 COL14A1 KCNN1 FAM53B USP20 NIBAN1 CAMK2G CD82 PKN3 SLC16A3 DOCK9 RHOJ PAFAH2 TNFAIP3 NKAIN1 FDFT1 HSD17B8 HAGH LHFPL2 PACSIN2 PCIF1 SMARCD3 ABCF3 ACVR2A UCK1 CSNK2A2 DYRK1B FHIP2B TENT5C ULK2 PUS1 ZKSCAN5 ZBTB7A CIPC STOML1 WIZ MRFAP1 MAN2A2 NUDT18 CSNK1E RBFA CHTOP THRB SH3BP5L TIMM50 MAP3K3 ZFP36L2 FZR1 LMAN2L ABCF1 HDAC6 POLR3E IL17D CAPN1 ATP8B2 XRCC6 DEAF1 FRMD8 UBE2L3 HMGCL RRAGC PEX14 ZFP3 SNTB1 CHPF PPP1R3B RBM22 DDX42 PEDS1 STAU1 TMEM109 GRWD1 FAAH MIDN SDHAF1 PDGFC RNF4 CDIPT FAF1 RTF1 ACBD3 TARBP2 CCDC51 JADE2 ZFYVE1 CPED1 RAB3GAP1 CDC42BPB FAM13A IL13RA1 PPM1G PEAR1 C19orf25 SNAP29 IFT38 FLYWCH1 IRF1 ERN1 AMFR ALKBH5 TRIR NACC1 C1QTNF5 SEC22C LIN52 SLC25A44 CCDC124 HS6ST1 TENT4B YWHAH FUT1 DNAJB1 GATD1 SMAD2 MAP1B ZFAND2A TBL1Y WASHC1 IL17RC RALA GYPC SLC60A2 FAM3A POPDC2 CSNK1G2 RNF122 SUSD1 RING1 C1QC RFFL SUPT5H UGP2 SPAG7 PCSK7 CCNK PLCG1 APOE MRPS28 IGDCC4 VPS36 MEN1 TIMM8A SUMO3 NUP153 AIFM2 ALKBH6 TTYH2 BCL7C AP1G1 FDXR WDR4 SETD5 PSEN1 SLC8A3 LBX1 SCAMP4 RASGRP3 SLC25A29 SELENOM PRCC RGS3 NUCB1 INTS3 RABL6 MYO10 NOP16 CUL9 NAT9 ZNF76 MRPS34 TOMM40L HOXC6 TRAF2 POLE3 NASP B3GALT4 B3GAT3 INPPL1 UPRT SLC15A4 INIP DTX2 NKAPD1 SGMS1 NOSIP TOR4A ACVR1 ACAD9 ECHDC3 SMYD4 SCAP CD99L2 GPAT4 ZC3HC1 RALGDS RRBP1 NR1H3 USP39 TMED9 CPXM1 INTS11 BMP6 ZNF598 MUL1 TMEM80 LUC7L ELOF1 MPI POFUT1 RPP25L DDX20 ZNF830 OGFOD3 NOLC1 DOK5 ENG SNX17 PER1 HOGA1 ZNF629 CCNQ CFAP410 SDF4 KAT5 NFKBIL1 AP5B1 LMTK2 SLC35A4 TUBB4B MTHFSD WDR5 DENND2B ZDHHC7 ADI1 CBFA2T3 BRMS1 METTL13 NEU3 C1QA KDR MSC PCNX1 SPSB4 TMEM44 WIPI2 AKT2 STARD7 DAXX NXN PAN3 TINAGL1 RIN3 MXD3 DDX49 PKIG BCL7B PCBP4 MAU2 BLOC1S5 SMIM12 SCARA5 HLCS ZMYM5 GPRC5B NDUFAF3 ABL1 CDS2 EBP NEDD4L EVA1C PTGFRN MAP2K6 TMX4 PAQR4 PANX2 LRRC14 MCRIP2 CTU1 OLFML2A MED11 FAM43A B3GAT2 LHPP ARMC5 NMT1 SLC25A25 MAP2K4 TCEANC2 RAB9A RSF1 WDR26 HSPB3 GRIPAP1 CD83 MORC2 SSR2 HAUS5 GADD45GIP1 PTTG1IP RPS6KA2 ANKRD54 TFEB EVI5L ACTMAP AVPI1 USP4 LRRC42 FTSJ1 TACO1 SEMA4D UBE2G2 CXCL12 ZRSR2 FDPS WRAP73 KNOP1 NSUN2 MCOLN1 ERLIN2 FAM107A ZNF263 RAPGEF2 UBE2QL1 PEMT GBP1 ABCB8 EFNA1 BLVRA HLX GDI2 NRBF2 DDX56 TIMM13 KMT2D TXNRD1 RREB1 USP2 KLHL28 FOXK2 BSCL2 GLT8D1 KDM2A ART1 NCK2 WAC CTNND1 CASC3 DDX55 ZNF768 MMP11 NME2 RNF157 KLF13 DHRS3 ZC3H4 LTO1 TTC4 GRK2 TMEM100 DUSP26 LMF2 PPP1R12C DHX34 CUL4A ISLR ENHO GNA11 SCO1 SOD3 MICU1 METTL1 YARS1 OAF ISCA1 GADD45B CLN8 KLHL29 ULK1 EDC3 CHLSN ARL10 GDE1 MEOX2 QRICH1 PPP1R15A HPS6 ATG2A PDIA4 MLXIP EIF4G1 TGFBRAP1 DRAP1 GALNT10 PBX2 TFPT ADCY2 IFNGR1 MRPS7 CAMSAP1 MEF2A IKBKB TAB1 CDC42SE1 QTGAL PPP6R1 GCN1 UROS MARCKS PCDH12 ANKRD9 NOL6 TMEM8B VAPB TEAD4 PECAM1 GFOD2 LMO2 TNIP1 BRD3 TUT7 VAMP8 IL17RA GTPBP1 TRNAU1AP TNFRSF1A ZBTB47 NDUFS6 KCNB1 TUSC2 AKAP13 PKN2 HACL2 BLTP2 WHAMM PIM3 CNOT9 SIRT3 ANGPTL4 TRIM3 CTSC B4GALT7 ZFYVE19 ACADS PITPNM2 TM9SF4 ATF3 PRKDC FKBP9 IFT54 ZNF511 FRMD4B SLC38A10 ACTR1A SAMD4A PRSS23 ZNF697 KY TRIM26 STX16 NAA10 LZIC
